Paper: PMC7131892 (part 85 of 222)
Gene lists read by software from the paper's tables and supplementary files (Rummagene). Names were converted to human gene symbols, whatever the organism studied; row order is not kept.

Column: NIHMS1554664-supplement-Sup_DataSet_4.xlsx-GO_ASD_AB-Unnamed_12
Genes (223): ABCA7, ABCC8, ACADVL, ACOT2, ACVR1C, ADCY3, ANK1, AP2S1, ARG2, ARHGAP33, ARID4A, ARID4B, ATE1, ATP11B, ATP2B4, ATP8B1, AURKA, BAIAP3, BAMBI, BAX, BCLAF1, BMP2, BRAF, C6, CACNA1G, CACNA2D2, CACNG4, CACYBP, CBFB, CCP110, CD4, CD84, CD9, CDIPT, CDON, CEACAM1, CHDH, CHRNA5, CLEC4M, CLYBL, CNN2, COX6B1, CSK, CTDP1, DICER1, DLG1, DNAJA3, DPF1, DTNBP1, ECHDC1, EGF, EGLN1, EHD3, EIF5, ELAVL1, ELOVL5, EME1, ENAH, ENG, ENO1, EP300, EPHB2, FARSB, FBXO5, FBXW11, FBXW7, FGFR1, FGFR2, FLRT3, FOXC1, FOXP1, FOXP2, FSCN1, FYN, GABRR2, GATA4, GATB, GLUL, GNB1, GPI, GSK3B, GSTP1, GTPBP1, HCK, HDAC4, HDAC9, HIPK2, HOXD10, ICAM1, IFT74, IL12RB1, IL1B, IL21, IMPDH1, ISL1, JAG1, KARS1, KCNN3, KDM1A, KITLG, KLHL18, KMO, KMT2A, LFNG, LGALS13, LHX3, LIMA1, LIMCH1, LIMK1, LUC7L, MADCAM1, MAPT, MEF2C, MEFV, METTL2B, MFHAS1, MLXIPL, MPDU1, MRC2, MRE11, MRTO4, MTMR2, MYC, MYH7, MYLK, NAV3, NEK4, NFATC2, NFIB, NFKB1, NOS2, NR1H3, NRXN3, NSUN2, NTSR1, NUCKS1, NUS1, OVOL2, PAFAH1B1, PCBP4, PCM1, PFKP, PHF20, PKN2, PLA2G15, PLA2G4A, PLCL2, PLPP1, POLA2, POLD1, POLD3, POU1F1, PPAT, PRKAR1A, PRKAR2A, PRKCQ, PROX1, PRPF31, PSEN1, PTK7, PTPN18, PTPN23, PVR, RABGAP1, RAC1, RAD51, RADIL, RAPGEF3, RBBP8, RBL1, REST, RFC5, RHD, RHOA, RNF10, RNF4, RORA, RPS3, RPS3A, RSF1, SCIN, SCN1A, SEC23A, SF3A1, SH3GLB1, SLC11A1, SLC25A13, SLC25A20, SLC25A36, SLC30A9, SLC38A7, SLC9A1, SLF2, SMO, SNCAIP, SNRPA, SNTA1, SPI1, SSH1, SYNE2, SYNJ1, TBL2, TBX21, TESK2, TFAP2D, TFDP2, TG, TGFB1, TGIF2, TLR4, TPR, TUBGCP4, TXNDC9, UFD1, VASH1, WASF2, WDPCP, WNT5A, YAP1, YBX1, ZDHHC8, ZNF346, ZNF365

Column: NIHMS1554664-supplement-Sup_DataSet_4.xlsx-GO_ASD_AB-Unnamed_13
Genes (236): ABCA7, ABCB1, ACADVL, ACOT8, ACSBG2, ACVR2A, ACVR2B, ADD1, AGA, AQR, ARG2, ARID4B, ARL3, ARSB, ASNS, ASPM, ATP11A, ATP8B1, AURKA, BAG2, BAG4, BAIAP3, BARX2, BBC3, BBS5, BMP2, BRINP1, CACNA1C, CACNA1S, CACNA2D2, CCNA1, CCNA2, CD74, CDA, CDC14A, CEACAM1, CHPT1, CHRNB2, CHRNG, CISD2, CLIP3, COQ6, CPT2, CSK, CTNNA2, CTNS, CUEDC2, CUL3, CYB561, CYGB, DAZL, DBF4, DEFB127, DGKQ, DHODH, DHX29, DLL4, DLX5, DNAH9, DNM2, DVL2, DYNC2I2, EDN1, EIF3E, ELL, ENG, EP300, ERBB3, ERCC1, EYA1, EZR, FBXL19, FBXO5, FERRY3, FGFR1, FOXP2, FSCN1, FSCN3, FYN, GABBR2, GAPDHS, GATA4, GATA5, GCLM, GGA2, GID4, GID8, GLS2, GNAI2, GNAS, GSK3A, HADHA, HDAC4, HGF, HIF1A, HJV, HSF2, HTR2A, IFT27, IGF1, IL12RB1, IL7, INPP5A, ISL1, JARID2, JMJD6, JPH1, KANSL1, KCNMA1, KDM7A, KIF14, KIF1B, LCMT2, LGALS13, LILRA1, LIMCH1, LRP4, LRRC7, LRRK1, LTF, MADCAM1, MAP2K5, MEF2A, MEF2C, METAP2, METTL22, MOCS1, MPC1, MSX1, MTMR3, MYH9, NAV3, NEDD4, NEURL1, NKX6-2, NPRL3, NR1H3, NR4A2, NTHL1, NUDCD3, P2RX7, P3H4, PARK7, PAX6, PDE8A, PDS5A, PGR, PICK1, PIK3CB, PINX1, PLA2G2D, PLEKHB1, PLXNB1, PNPLA6, PON1, PPP1R12A, PRKAR2B, PRKCQ, PRKCZ, PTK6, PTK7, PTN, PTPN23, PYCR2, QPCT, RABAC1, RAC1, RAPGEF4, RBBP8, RBM24, RERE, RETSAT, RFC5, RHCE, RHD, RHOA, RIOK2, RNASET2, RNF126, ROCK1, RORA, RPS23, RPS3, RPS6KA2, RPS6KB1, RRM2B, RUNX1, RUNX3, SCN4A, SELENOS, SEMA7A, SH3D19, SHANK1, SIRT2, SLC19A2, SLC25A19, SLC4A1, SNAI2, SNU13, SNX1, SOD1, SON, SORD, SPAG16, SPTB, SQLE, SREBF1, SRF, SRPK2, ST8SIA2, STMN3, STMN4, STRA6, STXBP2, SYNJ1, SYNJ2, TFAP2B, TFDP2, THRAP3, TNKS, TSG101, TUT7, USP10, VIM, WAPL, WASF2, WASL, WDR1, WNT8A, XAB2, YBX1, YPEL3, YTHDC2, ZBTB7B, ZMIZ2, ZPR1

Column: NIHMS1554664-supplement-Sup_DataSet_4.xlsx-GO_ASD_AB-Unnamed_14
Genes (226): ABCB1, ABCB4, ABHD17B, ACACB, ACVR1, ACVR2B, ACVRL1, AKR7A2, ANO10, AP3B2, ASPM, ASTE1, ATP8B1, ATP8B4, AXIN1, BAAT, BAG2, BBS5, BMPR2, BRAF, CACNA2D2, CACNB2, CACNG7, CBFB, CBL, CCNO, CD6, CD74, CDON, CHMP4B, CHRNB2, CIC, CLDN5, CMPK1, COL1A1, COQ8B, CORO1A, CRY2, CXCL12, CXCL2, DAB2IP, DLG1, DLG4, DNAH5, DNAJA3, DNASE2, DNM2, DOCK8, DSG2, DTNBP1, E2F1, EFTUD2, EGLN1, EIF2B3, EIF3B, EIF4G1, ENO1, EPHA4, ERBB3, EYA1, F13A1, FBXO7, FBXW7, FGFR1, FGFR2, FOXH1, FOXN1, FOXP1, FOXP2, GABRA6, GABRB2, GCK, GHRL, GLUL, GNPTAB, GOPC, GORASP1, GPD1, GSK3B, GUCA1B, HDAC4, HDAC9, HIPK2, HOXA3, ICAM1, IFNA8, IFT56, IMPDH1, INHBA, IP6K2, ISL1, ITCH, ITGA2B, ITIH3, JAK3, JARID2, KAT6A, KDM4A, LAT2, LDLRAP1, LGSN, LIX1, LMCD1, LONP2, LYZ, MAEA, MAP1A, MAPK1, MAPK14, MAPT, MBD3, MEIOC, MFHAS1, MLXIPL, MMP3, MMS22L, MPL, MRE11, MTA3, MTREX, MYCBP2, NDC1, NEBL, NFKB1, NGB, NKX2-1, NLRP1, NOS1, NR1H3, NRXN2, NRXN3, NSMAF, NSUN3, NUBP2, NUP54, ODF2L, OGFOD1, OSBPL8, OXT, PAX2, PDE6C, PDIA2, PFN1, PICK1, PID1, PLA2G10, PLA2G4C, PLCL1, PLEKHG6, PNPLA6, PRDX6, PRKAR1A, PRKCB, PSMC4, PTGS2, PUM2, RAB3D, RAB7A, RAN, RASGRP1, RB1, RC3H2, RFC1, RFC5, RGCC, RHCE, RHOA, RIOK2, RNF19A, RNF34, ROBO1, RP1L1, RPS3, RSF1, RUFY3, SBNO2, SCIN, SEMA4D, SEZ6, SGO1, SHANK2, SHH, SIRT1, SIRT5, SLAMF6, SLC25A4, SMAD7, SNRNP70, SNRPA, SORCS3, SOX4, SP100, SPAG16, SPTB, SRF, STX7, SUMO1, SYNE2, SYNJ1, TAF2, TAF4, TBC1D23, TBX1, TFAP2B, TGDS, TGFB1, TGFB2, TGFBR3, THADA, THOC5, TLX3, TNNC1, TPR, U2AF2, UBR3, UGGT2, UNC13D, VAMP8, VIPAS39, WASF2, WASL, WDR1, WIPF1, XBP1, YBX1, ZNF207

Column: NIHMS1554664-supplement-Sup_DataSet_4.xlsx-GO_ASD_AB-Unnamed_15
Genes (226): ABCB1, ABCC2, ABCG1, ABL1, ACER3, ACO2, ACP5, ACVR1C, ACVR2B, ADD2, AP3D1, ARHGAP27, ARID4B, ASNSD1, ATF4, ATF5, ATP10B, ATP2C1, BAIAP3, BBS5, BRAF, BRCA1, CACNA1A, CASP9, CASR, CATSPER2, CBFB, CBLB, CCND1, CCNE1, CD180, CD37, CEP85, CEPT1, CHAD, CHD8, CNIH3, CNR1, CNTNAP2, COX6B1, CPB2, CRY1, CTSG, CXCL12, DCLK2, DGAT2, DHCR24, DLG2, DLX2, DMRT3, DNAJA3, DOCK8, EDN1, EED, EGFLAM, EIF2B3, EIF2B4, EIF4H, ENG, ERBB3, ERRFI1, EZR, FBXL2, FGFR2, FH, FKBP1A, GABRA1, GABRB2, GALK1, GAPDH, GAR1, GATA3, GCM2, GFI1, GLUD1, GNPAT, GRHL2, GRK7, GSK3B, GSTP1, HCN2, HDAC4, HDAC5, HDAC7, HDAC9, HIPK2, IFT20, IGF1, IL17F, IL2, IL23A, INSR, IPO5, ISL1, ITGA4, JMJD6, KCTD17, KIF15, KIF18B, LGALS13, LIMA1, LONP2, LRRC4, LRRC59, MAD2L2, MAP4, MAPK3, MAPKAPK5, MAU2, MB, MCCC1, MEIOC, MFN1, MMP24, MTMR2, MTMR3, MTRR, MUSK, MVK, MYOG, NAV3, NCALD, NEK4, NID2, NOS2, NOX4, NPRL3, NRG1, NRG3, NSUN6, NTHL1, NUP58, OSBPL8, PABPC1, PABPN1, PARK7, PCBP4, PDIA2, PEA15, PFKP, PGM1, PIAS2, PLA2G12A, PLA2G15, PLA2G4A, PLK3, PLXNA4, POU3F2, PRDM1, PRKAR1A, PRKCZ, PRPF31, PSEN1, PTPN23, PTPRC, PTPRH, PURB, PXN, RABGAP1, RAC2, RAD51, RAD51C, RARB, RBBP4, RBPJ, RBX1, REST, RFC1, RGCC, ROCK1, RORA, RP1L1, RPS23, RPS3, RUNX3, SELENOK, SELENON, SF3A1, SF3B2, SLC11A1, SLC25A19, SLC25A42, SLC39A10, SLC8B1, SLC9A1, SLC9B1, SLC9B2, SMAD4, SMO, SORBS1, SPHK2, SPO11, SREBF1, SRF, SRI, ST6GALNAC3, STYK1, SUMO1, SYDE1, SYNE2, TAC1, TBX2, TEX10, TGM3, THEM4, TIMP2, TNFRSF12A, TPR, TRAPPC3, TRIB2, TRIM25, TRIOBP, TSPO, TXNDC9, TYW5, U2AF2, UBR5, UNC13D, UQCRC1, VAMP3, WDR1, WIPF1, XAB2, ZBTB17, ZEB1, ZNF638

Column: NIHMS1554664-supplement-Sup_DataSet_4.xlsx-GO_ASD_AB-Unnamed_16
Genes (221): ABHD17A, ACOT11, ACTN2, ACVR2A, ACVR2B, AKR1B1, ANXA1, APH1A, ATP1A3, ATP8A1, AURKA, AVP, AXIN2, BAZ2A, BBC3, BMP2, CAD, CAPN3, CASP2, CASR, CBR4, CCL7, CCN1, CD74, CDC14B, CDC20, CDC50B, CDK5RAP1, CFHR2, CHGA, COPE, CRHR1, CRMP1, CSNK2A2, CSTF1, CXCL12, CYP27B1, CYTH3, DAB2IP, DCANP1, DDT, DECR1, DHCR24, DHX30, DLG4, DLL4, DLX5, DNM2, DONSON, DUSP3, E2F7, ECHDC1, EDC4, EED, EFTUD2, EHMT1, EIF3L, EIF4E2, ENDOG, ENO3, EPB41L3, EPS15, ERCC1, ERRFI1, ESS2, EVI5, F7, FAIM2, FBN2, FBXO31, FOXP1, FRG1, FSCN1, FZR1, GABBR2, GABRR1, GANC, GFER, GHR, GLE1, GLI1, GNAT1, GOPC, GPR37L1, GREM1, GSK3B, GTPBP1, HBA1, HDAC4, HIPK2, HP, HRG, IFT57, IL12B, IL1R2, IL23A, INO80C, ITCH, KARS1, KCNG1, KCNMB3, KIF16B, KLF5, LAPTM4B, LFNG, LGSN, LTF, LYPLA1, MAD2L2, MAP2K5, MAP4, MAPK9, MAPT, MDH1, MEFV, MEN1, MLXIPL, MOCS1, MTA3, MTMR2, MYH7, MYOC, MYOD1, NAGS, NCOA7, NFAM1, NFE2L3, NFIB, NME6, NNAT, NQO2, NR1H3, NRP1, NRXN1, NSF, OGFOD1, P2RX7, PAFAH1B1, PDE4A, PGAP6, PIAS2, PICALM, PINX1, PITPNM3, PLA2G10, PLA2G3, PLPP1, PNKP, PPP1R12A, PRDM12, PRKAR1A, PRKCB, PRKCQ, PRKCZ, PRRX1, PTPN11, PUM2, PXN, RAD50, RALBP1, RAP1A, RASGRP1, RFC5, RHOA, RNF24, ROCK1, ROPN1, RP1L1, RTN4R, RYBP, SCN11A, SELENOI, SEMA4D, SEZ6, SHANK1, SHANK2, SIGLEC1, SIRT1, SIRT4, SLC11A1, SLC13A2, SLC19A3, SLC9A1, SLC9B2, SLF1, SMARCD1, SNCAIP, SNW1, SNX3, SP100, SREBF1, SRF, STARD4, SYNJ1, SYNJ2, TBL2, TBX21, TBXA2R, TGFB1, TGM7, TK2, TMOD2, TNFRSF1A, TNKS, TTBK1, TTLL1, TUBGCP4, TWIST1, UBE2L6, UBE2W, VAMP8, VANGL2, VAV3, VPS33A, WDR1, WNT5A, YBX1, YOD1, YPEL3, ZBTB1, ZNF106

Column: NIHMS1554664-supplement-Sup_DataSet_4.xlsx-GO_ASD_AB-Unnamed_17
Genes (212): AASDHPPT, ABCA1, ABHD17C, ABHD3, ACO2, ACOT12, ACOX2, ACTN2, ACVR1, ACVRL1, ADCY7, ADCYAP1, AKT2, ALDOC, ANO1, ANO2, APOBEC3A, ARG1, ATP11B, ATP1A2, ATP8B3, ATP8B4, BAX, BPI, C1QBP, C8B, CACNA1A, CACNG2, CAPZB, CARD8, CATSPER1, CATSPER2, CBL, CCL2, CD2, CD59, CD74, CD84, CDK6, CHAC1, CHMP3, CHRNA3, CHRNB2, CIAO3, CLTCL1, CLU, COX15, CRB2, CTNNA2, DAZL, DLL4, DTNBP1, DUSP12, E2F6, ECT2, EGR2, EIF2A, EIF5, EP300, ERI1, ERLIN1, EZR, FAM76B, FBXW4, FGFR3, FHOD3, FOXP1, FOXP2, FRZB, FSCN1, FTL, GABRB1, GAL, GATA3, GLUD1, GRM5, GSK3A, GSK3B, GTSE1, GUCA1A, HADHB, HBM, HDAC7, HOMER3, HSP90AA1, HTR2A, HYAL2, IFT80, IGF1, IL12B, IL2, IMPDH2, ITFG2, ITPKC, JAG1, KIF17, KIF1B, KLHL12, LAG3, LGMN, LMBRD1, LOXL3, LRP4, LYN, MAEA, MAPDA, MAPK1, MAPT, MASTL, MEF2C, MMACHC, MSTN, MSX1, MYH7, NBEAL2, NEFH, NFAT5, NFIB, NFKB2, NISCH, NNAT, NR4A3, NUAK1, NUCKS1, OPN4, OPRL1, OXT, P3H2, PABPC1, PABPN1, PARK7, PARP3, PAX6, PDSS1, PFKP, PHPT1, PIAS2, PINX1, PKIB, PLBD1, PLCG1, PLEKHM1, PLXNA2, PLXNA4, PNKP, PNPT1, POLN, POMT1, PPARGC1B, PPM1A, PRELID3B, PRKAR1A, PROX1, PRRT2, PSME4, PSMG1, PTN, PXN, RAC1, RALBP1, RANBP9, RAPGEF2, RASSF1, RB1, RGCC, RIF1, ROBO1, ROCK1, RPL18, RPL5, RPS3, SCN9A, SERPINE1, SFRP4, SH3GLB1, SHANK2, SHANK3, SIRT1, SIRT2, SLC46A2, SLC6A13, SMAD4, SMO, SNAI1, SNRPN, SNX5, SNX6, SOX10, SPTB, SREBF1, SRI, TBC1D12, TCERG1, TFAP2B, TFDP2, TFRC, TGM4, THRAP3, TLR4, TNC, TNIP3, TRIM32, TTL, UBE2D3, UBR1, USP7, VDR, VPS35, WDR73, ZNF365, ZPR1, ZRANB3

Column: NIHMS1554664-supplement-Sup_DataSet_4.xlsx-GO_ASD_AB-Unnamed_18
Genes (208): ABL1, ACOD1, ACOT4, ACTA1, ACVR2A, ADD1, ADGRF5, AFAP1L2, APOA5, APOE, APPBP2, ARG2, ARRB2, ARV1, ATP8A2, ATP8B4, AXIN1, BCL6, BMP2, BMPR1A, BNIP2, CACNA1A, CACNG7, CALHM1, CATSPER1, CCR6, CD81, CD9, CDC42, CDC50A, CELF4, CELSR3, CEND1, CIRBP, CLCN6, CLOCK, CNN2, CPEB4, CPSF7, CRB2, CSK, CSTF1, CTTN, CYB5R4, DAB2IP, DBF4B, DCANP1, DICER1, DNAJA1, DNMT3B, DRD4, DVL1, EED, EGLN1, EIF4EBP2, EPB42, ETFB, EZR, FBXL15, FBXW7, FGFR1, FOXH1, GABRA6, GABRB3, GAPDH, GATA2, GDF6, GLRX3, GLYATL1, GOLGA7, GPAM, GPI, GRHL2, GRK4, GSDMD, GSK3A, GSK3B, HBE1, HDAC4, HERPUD1, HEY2, HGF, HHATL, HOMER2, HRC, ICAM1, IFNA21, IFT20, IFT46, IGF1, IL17B, IL23A, INPP5A, KAT6A, KIF18B, KIRREL3, LCMT2, LEP, LGMN, LOXL3, LSM7, LY9, MAPK3, MAPT, MBD3, MICAL1, MNAT1, MOCS3, MTMR2, MYC, MYPN, NCOA1, NCS1, NDC1, NDE1, NEDD4, NFYB, NGEF, NLGN1, NOD1, NOP58, NRXN2, NSF, NUBP1, OPA1, OPRK1, PAX3, PELO, PHC3, PHLPP1, PHPT1, PIAS2, PIGF, PLA2G2F, PNPLA7, POGZ, POPDC1, PPP1R16B, PRDM1, PRPF3, PSD, PTCD1, RAB29, RAC1, RAC2, RAN, RAP1GAP, RAPSN, RASGRF1, RC3H2, RER1, REST, RFC2, RHEB, RIF1, RNF126, RNF34, RNF4, RPA1, RPL23, RPL5, RUNX3, SDF2, SENP3, SGIP1, SH3BP5, SHANK2, SHOX2, SIRT4, SLAMF1, SLAMF7, SLC22A3, SLC9A1, SMURF2, SNCB, SOD1, SOX4, SOX7, SPAG6, SPAST, SPTB, SSH1, STRN, SYDE1, SYT7, TAL1, TBX2, TDP1, TEKT1, TFRC, TGFB3, THOC1, TLR6, TNKS2, TP53BP1, TRMT10C, TSPO, TTLL5, VAMP8, WBP4, WDR62, WNT5A, XRCC3, XRN2, YAP1, YY1, ZC3HAV1, ZNF365

Column: NIHMS1554664-supplement-Sup_DataSet_4.xlsx-GO_ASD_AB-Unnamed_19
Genes (205): ABCC2, ACOT1, ACOX1, AKT2, ANXA1, APOA5, ARCN1, ARRB1, ATP10B, ATP8B2, AURKA, BAZ2A, BIRC5, BMP2, BMP4, BUD31, CA2, CACNG2, CAMK2G, CASC3, CATSPER4, CD48, CDC42, CDK6, CEP131, CHMP2B, CHRNB2, CMPK1, COL1A1, COPA, CTDP1, CTPS1, CYB5R4, DAG1, DEPDC1, E2F6, EFTUD2, EIF3E, EIF5B, EML1, EPHB1, ERBB3, ERCC2, FBXW7, FCGR1A, FCGR2B, FGF4, FOXM1, FOXP1, FSCN1, FYN, GABRB2, GATA5, GCDH, GNGT1, GOT1, GPR156, GRB10, GSK3A, HBG1, HHEX, HIPK2, HNRNPR, HSD17B6, HSPB1, IL12RB1, IL21, IL6, INPP5A, IP6K2, IQCF1, ITGA4, KAT6A, KCNAB2, KDELR3, KHSRP, KIF22, KIFAP3, KLHDC8B, LGALS3, LHX5, LMAN1, LY9, LZTS1, MAG, MAP1A, MAP2K2, MAP2K5, MAP4K4, MBD4, MDM2, MGA, MSX1, MTMR2, MYOC, NCAPH2, NFE2L2, NFKB1, NFKBIA, NGEF, NHERF2, NOX4, NPPA, NPRL2, NR4A3, NRXN1, NSMCE2, OPN3, ORC1, OSTN, PAK2, PARD6B, PAWR, PDE4D, PDPK1, PDSS2, PGM5, PIK3C2A, PINX1, PLA2G10, PLA2G4D, PLK3, PLXNB1, PML, PNPLA8, POLDIP3, POLQ, POU2F2, PPCS, PPP3CB, PRKCZ, PSEN1, PTGS2, PTPN11, PTTG2, PUS7, RAB7A, RAPSN, RASGRP1, RCAN3, REM2, REV1, RFC2, RHOA, RINT1, RPL23, RPS19, RPS24, RPS6KB1, RRN3, S100A8, SAMD8, SBNO2, SELENOK, SEMA3G, SERPINE1, SH2B2, SH3BP1, SH3GL2, SHMT2, SIRT2, SIRT4, SKI, SKOR2, SLC25A20, SLC6A7, SLC9A1, SMAD7, SMARCA2, SMNDC1, SMO, SNCA, SNRPA1, SOX4, SPTLC1, SREBF1, SRF, STRA6, STRADB, SUMO1, TBX1, TCF12, TGFB1, TGM6, TJP1, TLR4, TNPO3, TPI1, TRAK2, TULP3, TYW5, UGGT1, UNC13A, UNC13D, USP33, USP44, VDR, VPS25, WDR1, WDR35, WNT5A, XAB2, YAP1, ZDHHC7, ZFYVE26

Column: NIHMS1554664-supplement-Sup_DataSet_4.xlsx-GO_ASD_AB-Unnamed_20
Genes (196): ABCA1, ABI2, ACAD10, ACTG1, ACTN2, ACVRL1, ADORA1, ANXA2, ARSB, ATP8A1, AURKA, BATF, BAX, BCAP29, BCL6, BMP2, BMP4, BMPR1A, C6, CA9, CACNG1, CAMSAP3, CAPRIN2, CBL, CBLC, CDC45, CDC50A, CDS1, CLEC16A, CNOT6L, COIL, CPSF6, CS, CTNNA2, DCN, DDX5, DHX15, DLG1, DLG4, DLL4, DTL, DYRK2, DZIP1L, EGF, EHMT1, EIF3D, EIF4A1, ELMO1, ENO1, ENO2, ENPP1, ENPP2, EPHA8, EPS15L1, ERCC5, ERLIN1, FBXO2, FBXO9, FER, FGF22, FLOT2, FNTA, FOXH1, FRY, FSCN1, GABRA5, GABRG3, GABRR1, GAPDHS, GAS6, GLG1, GLRX3, GLUL, GOLGA7, GOLGA7B, GSK3B, GTSE1, HAVCR2, HBD, HEG1, HHEX, HIF1AN, IDO1, IFT43, INSR, IPO5, KCNQ2, KDM1B, KIF22, KIF26A, LEF1, LGALS1, LOXL3, LRP5, MAP2, MAPKBP1, MAPT, MDM2, MEF2C, MGA, MIOX, MST1, MSTN, MTMR3, MTOR, NCOA1, NDST1, NIPSNAP2, NKX2-1, NME6, NOS1, NPFFR2, NRP1, NRP2, NRXN1, NRXN3, NTSR1, NUDT21, PARN, PCID2, PDCD4, PFAS, PIKFYVE, PLAUR, PLB1, PLG, POLD1, POLR2D, PPP3CB, PRKAR2A, PRPF31, PTGDR, PTGES, PTN, PTPRS, PXN, RAB4A, RABEP1, RAC2, RAN, RARRES2, RBPJ, RC3H1, RC3H2, RELN, RFX2, RFXANK, RGCC, RHOA, RIPK3, RNF4, RNF43, RPL11, RPS6KB1, SAG, SCT, SDK2, SERPINE1, SEZ6L, SIRT2, SLC2A1, SLC35F3, SLC44A1, SLC46A2, SLC6A4, SLC7A14, SNAI1, SNRPA, SNX5, SORBS1, SORL1, SPO11, SREBF1, SUN2, SYT13, TAB1, TFRC, TGFB2, THEM5, TNKS, TNNC1, TOP1MT, TP63, TRIOBP, TSPO2, USP44, WNT5A, XIRP1, XRCC5, YAP1, YME1L1, ZFP91, ZNF148, ZP4, ZPR1, ZYX

Column: NIHMS1554664-supplement-Sup_DataSet_4.xlsx-GO_ASD_AB-Unnamed_21
Genes (195): ABCF2, ACADVL, ACOT6, ACOX2, ACTN2, ADA, ADGRL1, AGAP3, ALDOB, ALKBH3, ANXA1, ARHGDIA, ATP6V0A4, ATP8B3, ATP9B, AXIN1, BAIAP2L2, BAX, BAZ2A, BBS5, BRAF, C12orf57, C5, CACNG5, CATSPER1, CBFB, CBL, CBLB, CCL20, CD80, CDC25B, CDK5RAP1, CDKN2A, CEND1, CHAT, CKB, CLCA1, CLDN5, CNOT6L, COL11A1, COL5A1, CRTAM, CSNK1E, DCLRE1C, DERL1, DNASE2B, DSP, DYNC1I2, EFNA5, EHD3, EHHADH, EIF1, EIF2B5, EIF3B, ENO3, FAM13B, FCGR2B, FGF4, FIG4, FKBP1B, FOXP1, GAB1, GAB2, GABRA2, GABRA5, GATA4, GDNF, GPAM, GSK3B, GUCY2D, HBB, HES5, HNRNPA2B1, HNRNPR, ICAM1, IDO1, IFT25, IL17RC, IL6, IMPDH2, INHBB, ITCH, JCHAIN, JPH2, KAT6A, KCNAB2, KCNK4, KIF2A, KLHL41, KPTN, LEF1, LGALS9, LMOD2, LONP1, LRP4, LYPLAL1, MAP4K4, MAPDA, MAPK14, MBD3, MEGF10, METTL16, MTMR3, NDUFB4, NDUFS7, NEK4, NETO2, NFKB1, NLRC4, NPHP4, NR3C1, NRP1, NRXN2, NT5C2, NTSR1, OGFOD1, OPA1, OSBPL5, OXT, PDPK1, PHF23, PLA2G4F, PML, POLD1, PPIE, PPP3CA, PPP5C, PRDM1, PRKCQ, PRPF40A, PSEN1, PTN, RAB1A, RAB3GAP1, RAPGEF3, RARRES2, RDX, RHEB, RHOA, RIF1, RITA1, ROCK2, RRM1, RUVBL1, SCP2, SEC24B, SEH1L, SEMA4D, SEMA5A, SGMS2, SH2B2, SHANK3, SIRT1, SIRT2, SIRT4, SKP1, SLC26A3, SLC9A1, SMARCD1, SMO, SNX25, SOD1, SOX10, SPEF1, SPEN, SPTLC2, SREBF1, SRI, SRSF9, STBD1, STC1, STRA6, SYF2, TBX21, TBXT, THEM4, THY1, TNFRSF17, TNFRSF21, TPX2, TRIOBP, TSPO, TTC21B, TTLL7, TXNL4B, UBE2B, UBE2L6, UFSP2, UTF1, WASF2, WASHC2A, WDPCP, ZDHHC5, ZDHHC7, ZFP91

Column: NIHMS1554664-supplement-Sup_DataSet_4.xlsx-GO_ASD_AB-Unnamed_22
Genes (186): ABCA12, ACVR1, ACVRL1, AFDN, AKAP6, AKT3, ALKBH5, ANGPT1, APOA1, ARG2, ASIC3, ASNSD1, ATG14, ATP6V0A1, ATP8A2, AURKA, BECN1, BIN1, BMPR2, BRCA1, CACNG4, CAMK2A, CAPG, CAPZB, CASC3, CASP8, CATSPER4, CCDC14, CD53, CFHR2, CHRNA4, CITED2, CLCA4, COX6B2, CPS1, CTTN, CXCL12, CYB5R4, CYP27B1, D2HGDH, DAB2, DCANP1, DLD, DLL1, DLX1, DNA2, DNAJC3, DSP, DTNBP1, DTX3L, EIF2S3B, EIF4EBP2, EIF4H, ELAPOR1, ENO2, ERRFI1, EXOSC8, EYA1, FAAP20, FCGR2B, FER, FGF4, FGFR3, FOXH1, FRY, GABRD, GDPD1, GHSR, GIGYF2, GNL3, GOLGA7B, GSK3B, HNRNPR, HSP90AB1, ICE2, IFNK, IFT22, IL10, IL23A, IL23R, IL6, IRF4, ITGA4, ITGB7, ITPK1, JUN, KDM2B, KIF14, KLC1, KLRD1, KRT1, LGALS3, LIPG, MACROH2A2, MAP2, MAPT, MET, MFN1, MLH1, MSX2, MYH9, MYNN, NAALAD2, NACA, NDE1, NKX6-2, NLGN1, NOS1, NPPA, NR1H3, NR2E1, NRG3, NTHL1, NUCLEOLIN, NUDT19, OGDH, OMA1, OS9, OTX2, P4HTM, PATJ, PDE11A, PDE6A, PECR, PFKL, PGM1, PIGO, PIK3CB, PITX3, PLA2G1B, PLCL2, PLK2, PML, POLD1, PPIE, PPP1R13B, PSEN1, PTN, RANBP3, RANGAP1, RAPGEF3, REST, RNF7, RPL11, RSAD2, RUVBL2, RWDD1, SCAP, SCARB1, SDHB, SELENON, SH3BP1, SHISA7, SLC25A29, SMARCA2, SMARCD3, SNCA, SNCB, SOX10, SP100, SPRED1, SREBF1, SRF, SRPK2, STAM2, STMN2, STUB1, TBC1D10A, TBC1D5, TCIRG1, TGFB3, TNKS, TP53BP1, TRIOBP, TXNL4A, UFD1, VANGL2, VDAC1, VRK1, WBP11, WNT5A, YBX1, YES1, ZC3H12A, ZDHHC1, ZFYVE28

Column: NIHMS1554664-supplement-Sup_DataSet_4.xlsx-GO_ASD_AB-Unnamed_23
Genes (177): ABTB1, ACACB, ACE, ACER3, ACTG1, AKT2, ALKAL2, ANKZF1, ANXA1, AP3D1, APOA1, APOE, AREG, ARRB2, ASIP, ATF4, ATP10B, ATP8B2, ATXN1, BAP1, BCL6, BMP4, BMPR1A, C1QBP, CACNA1A, CAPN3, CCDC14, CCDC97, CD27, CDKN2A, CHMP2B, CISH, CLTC, CNGA4, CNOT8, COA7, CSK, CTPS1, CYB5R4, DACT2, DDHD2, DDO, DEPDC1B, DERL1, DLG1, DPAGT1, EGFR, EIF3M, EPHB1, ERLIN2, ERRFI1, EXOSC10, EXOSC9, FASTKD1, FASTKD5, FCN3, FOXH1, FOXP1, FRS2, FRYL, GABRB1, GATA2, GATA5, GEM, GMDS, GRB2, GSK3B, H3-4, HABP4, HDAC4, HHEX, HIRA, HMGN1, IFT172, IFT52, IL12B, INHBA, ITGA4, ITPKC, ITSN1, JAG1, JAK2, KCNJ5, KDELR1, KIFAP3, LDB1, LIAS, LYN, MAD2L1, MAPK3, MAPKAPK5, MARVELD3, MEF2C, MMRN2, MST1R, MTFR1, MTMR2, MTREX, MVP, MYRF, NAV3, NEDD4L, NEK6, NFATC2, NLGN2, NR4A3, NRG1, NRP1, NSF, NTSR1, NUP188, PABPC1, PADI2, PALB2, PDE6B, PDIA2, PKLR, PLA2G3, PLA2G4D, PLAAT3, PLK2, PLOD3, PPM1A, PRKAG2, PRKAR1A, PRKCH, PSEN1, PTGES3, PTGS2, PTPRZ1, RAB11FIP3, RAB3GAP2, RABL2B, RC3H2, RFX3, RNF146, RORC, SAR1A, SCAP, SCP2, SELENON, SERPINE1, SF3B2, SHISA6, SIRT4, SLAMF6, SLC11A1, SMAD4, SMG6, SNCB, SNX1, SNX10, SNX27, SOCS5, SORL1, SP1, SPON2, SRI, SRPK2, STXBP2, TATDN1, TBX21, TCF7, TIRAP, TMOD2, TP53, TP53BP1, TPR, TRPV4, TTLL8, TYRO3, UBB, VPS11, VRK1, ZDHHC12, ZFPM2, ZFYVE21

Column: NIHMS1554664-supplement-Sup_DataSet_4.xlsx-GO_ASD_AB-Unnamed_24
Genes (176): AACS, ABCA2, ACER3, ACO1, ACTG1, ADD2, ADRA1A, AGO2, ALDOA, ALKAL1, ARFRP1, ATP1A2, ATP6V0B, AURKA, BAG5, BAX, BECN1, BEND6, BLOC1S2, BRAF, CACNB2, CACYBP, CBFB, CBX8, CCL7, CCR7, CD1D, CD59, CDC25B, CELF1, CHRNA3, CHRNB1, CLDN15, CLOCK, CNOT8, CPSF1, CPSF6, CTSZ, CTTN, DDX5, DHX32, DLG1, DMC1, DNAH5, DOT1L, DROSHA, DYNC1I2, DYNC2LI1, E2F7, EFNA3, EGLN2, EGR1, EGR2, EHHADH, ENG, EP300, EPS15L1, ERCC2, FBXW7, FGFR1, FN1, FSCN1, FURIN, GAB2, GCK, GDF3, GGPS1, GPRC5A, GRIK5, GRWD1, GSN, GZMA, HEY1, HOXC4, HTR2A, HTR4, IL18RAP, IL4R, KLK8, LEF1, LEPR, LGALS9, LSM11, MAD2L1, MAP2K7, MAP4, MECR, MEF2C, MICAL3, MKKS, MSX1, MTDH, MYO1C, NEK4, NFKBIZ, NGDN, NLGN1, NME6, NMT1, NOD2, NOVA1, NOX4, NPC2, NPLOC4, NRP1, NRP2, NSMAF, NUCKS1, NUP133, OPRK1, ORC6, P2RX7, PALD1, PARK7, PARN, PAXBP1, PFKP, PIGG, PIK3CB, PLA2G6, PLB1, PLCB4, PLCG1, PLCL2, PLSCR1, PML, POLG2, POPDC1, POPDC3, PRDM1, PRKCQ, PTK2B, PTPRC, PTPRM, RAB21, RANBP1, RCOR1, REST, RFT1, RFX2, RPS3, RRP8, S100A9, SCYL1, SEMA5A, SETD2, SF3B2, SH3BP5L, SHANK3, SHH, SIRT4, SKOR2, SMARCD3, SMPD3, SOX4, SPEF1, SPPL3, SRRM1, STOML2, SUPT16H, SYT1, TNKS, TP53, TPGS1, TPM4, TRIM22, TRIM46, TRIOBP, TSPO, TWIST1, VCL, VCP, XPO1, ZC3H8, ZDHHC3, ZFPM2

Column: NIHMS1554664-supplement-Sup_DataSet_4.xlsx-GO_ASD_AB-Unnamed_25
Genes (170): ABCA1, ACP5, ADNP, ALKBH5, ANAPC10, ARG1, ARHGAP21, ASPG, ATP8A1, AURKA, BATF, BAX, BIRC7, BPNT2, BRD1, CACNA1S, CACNG5, CCL2, CCR2, CCR7, CD1A, CDH2, CDKN2A, CHRNB2, CLN5, CLTC, CNGB1, CNR2, CRELD1, CUL9, DAG1, DCLRE1C, DDHD2, DHX38, DLG2, E2F7, EDF1, EDN1, EEF1E1, EIF3E, EIF4E, EPHB2, ERCC6, EXOSC7, EXT1, FBXO2, FSTL4, GABRB3, GAD1, GALK1, GATA4, GDPD5, GEMIN2, GID4, GRWD1, GSTP1, GUCA1C, H2AZ2, HAO2, HCN4, HDAC1, HDAC4, HOMER2, HSPA5, ICAM1, ID2, IDO1, IFT25, IL4R, IMPDH2, INSR, JUP, KAT6A, KCNJ2, KDM2B, KDM4C, LCP2, LDB1, LIMA1, LIPT1, LONP1, LSM6, MAP2, MAP2K1, MAP2K6, MBOAT7, MOCS1, MOXD1, MSX1, MTMR4, MYBBP1A, MYLK2, MYOG, NFKB1, NFKBIZ, NLRP7, NOX4, NRP2, NTSR1, NUCB2, OXR1, P3H4, PARD3, PARK7, PCDHB4, PFKM, PIK3R3, PIN1, PLA2G2C, PLA2G6, PNPT1, POLD3, POU3F3, PRKCQ, PRODH2, PROX1, PSEN2, PTDSS2, PTH1R, PTPN12, PTPN2, PTPRJ, RAPGEF2, RARA, RBM22, RBPJ, RCAN1, REST, RFC1, RFFL, RHOA, RORA, SCP2D1, SEC24D, SELENON, SERPINB9, SF3B4, SH3YL1, SIRT1, SIRT4, SLC7A9, SMAD3, SMURF2, SORBS1, SOX4, SOX9, SPTBN1, SRF, SRSF9, STAT6, STIM1, STX7, SYNJ2, TBC1D14, TGFB2, THOC5, TOE1, TRIAP1, TRNP1, TSSK2, TTLL1, TUSC2, UBA52, UFL1, USP33, USP7, WDR19, XIRP1, ZC3H8, ZDHHC16

Column: NIHMS1554664-supplement-Sup_DataSet_4.xlsx-GO_ASD_AB-Unnamed_26
Genes (164): ACTN2, ACVR1B, ADAM8, AHNAK, AKT3, AP1S3, ATG5, ATP9B, AURKA, BARD1, BATF, BMP2, BTAF1, CA14, CACNB3, CACNG4, CAMKMT, CARD11, CARD8, CAV1, CCL1, CCNB1IP1, CCND1, CD160, CD1C, CD84, CDC20B, CDC6, CHD7, CITED2, CNR1, COP1, CTTN, CYFIP2, DLG4, DLG5, DNAJC5, DNM2, DROSHA, DUSP3, DYRK1A, EFR3B, EME1, ENO3, EP300, EYA1, EZH2, FAAH, FBLN1, FBXO6, FKBP1A, GABRG3, GATA3, GCM2, GFI1, GNAS, GOLPH3, GPAM, GRIN1, GRIN2D, GSK3A, GUCA2B, HCK, HDAC4, HEY1, HHEX, HJV, HK1, HNRNPH3, ICAM1, IDE, INSR, ISYNA1, ITGA4, KIF22, KIF3C, KL, LDLR, LEF1, LGSN, LYN, MAPK7, MAVS, MED1, MNT, MRPL27, MYD88, NCOA1, NF2, NFKB1, NFKBID, NRXN1, NSD2, OLIG2, OSBPL3, OSBPL5, PCSK5, PIGN, PIN1, PINX1, PLA2G4E, PLA2G4F, PLEK, PLK3, PLSCR1, PPAT, PRDX3, PRKAR2A, PRKCD, PRKCZ, PRKG2, PRKN, RAD18, RANGAP1, RAPGEF1, RAPGEF3, RASGRP1, RCOR1, REXO2, RIF1, RIPK3, SAMHD1, SCARB2, SCIMP, SCN2A, SELENOS, SERPINH1, SF3A1, SH3GLB1, SIRT1, SLU7, SNX6, SOCS4, SSH1, STAP1, STARD7, STAT3, SVBP, SYNPO2, TGS1, THOP1, THY1, TIRAP, TLR4, TMEM87A, TNFSF14, TP53, TRIAP1, TRIB2, TRPM4, TWIST1, TXNL4B, UBE2I, UBXN10, USP4, VLDLR, WASF3, WNT1, WWTR1, XRCC5, YTHDC2, ZBTB7B, ZDHHC14, ZW10

Column: NIHMS1554664-supplement-Sup_DataSet_4.xlsx-GO_ASD_AB-Unnamed_27
Genes (162): AAAS, ABCG1, ACVR1, ACVR1C, ADGRB1, ADPGK, AKR1B1, AKT1, ALDOC, AP2M1, APOA5, APOC1, ATP2A3, BCL2L12, BMPR2, BPNT2, BRAF, CAPZA1, CASP1, CBFB, CCL21, CD1E, CHP2, CNR1, CPEB3, CREB3L1, CXCL12, CYCS, CYP2D6, DAB2IP, DBN1, DLG1, DNAJC15, DTNBP1, DYNLL1, ECHDC2, EDNRB, EFHC1, ELOVL6, EP300, ESR2, EXOSC5, EYA1, F11R, FARSA, FBXL5, FBXW7, FN1, FOXP2, GABRA1, GABRA5, GATA2, GATA5, GCAT, GOT2, GPI, GRP, HADHA, HAP1, HDAC10, HGF, HNRNPM, HPN, HSP90AA1, ID1, IFNG, IFT122, IGSF9, IL23R, IL7R, ITCH, ITGA8, KIF3C, LARP1, LDLRAP1, LEMD3, LGALS9, LHX2, LIPG, LMCD1, LRRK2, LYZL1, MAGI2, METTL3, MILR1, MOGAT3, MUC1, MUTYH, MYO1C, MYRF, NAPRT, NBAS, NECTIN1, NECTIN2, NEK6, NMT2, NOS1, NPPA, NRP1, OPA1, P2RX7, PDE5A, PDGFB, PDLIM7, PF4V1, PIK3CA, PIP, PLA2G2A, PLA2G4E, PLK1, PLK3, PPM1A, PPP1R13B, PREX2, PRKCQ, PSEN1, PSMD11, PTPMT1, PXN, PYGM, RAG2, RALB, RAPGEF2, RDH11, REC8, RFC2, RFX3, RGCC, RIPK3, RPL24, RTEL1, SCEL, SESN3, SF3B4, SGMS1, SLC8B1, SNRPD1, SRF, SRI, SSB, STOML2, SUMO1, TATDN2, TBC1D17, TBX1, TBX20, TLR6, TMX3, TOX4, TP53BP1, TREM2, UBR3, UFM1, VPS25, WAPL, WDPCP, WDR19, WRAP53, XBP1, ZDHHC21, ZFYVE16, ZGPAT

Column: NIHMS1554664-supplement-Sup_DataSet_4.xlsx-GO_ASD_AB-Unnamed_28
Genes (151): ABCC2, ABL1, ACHE, ADGRF5, AGXT2, ANXA7, APOA4, ARAP2, ARHGEF2, ATP8B3, AVP, BAZ2A, BCL3, BECN1, BOLL, BRMS1L, BST1, CAMTA1, CD27, CEACAM1, CHRNA3, CORO1C, CRY2, CTNNA2, CTPS1, CTTN, CYGB, DDX17, DNASE1L3, DTX3L, ECHDC2, ECHS1, EFNB3, ELP3, EP300, FBXL2, FLT3LG, FOXP1, GABRP, GART, GATA2, GATA3, GOLGA2, HACD3, HAVCR2, HDAC5, HIF1AN, HK2, HMGB1, HSP90AA1, HSP90AB1, HTR2A, IFT74, IL31RA, IL6ST, IMPACT, ITGA8, KCNK2, KIRREL3, LAG3, LARP4B, LEP, LRCH1, MAGI2, MBOAT7, MFN2, MINPP1, MTMR2, MTMR9, MUC1, MYOG, NCKIPSD, NCOA5, NCSTN, NEFH, NFKBIA, NLRP3, NME8, NOS3, NPC1, NPPA, NR5A1, OCA2, OPTN, OTX2, PABPN1, PARK7, PARN, PDE4D, PDE6H, PIK3CB, PLA2G2E, PLA2G4B, PLAU, PMEPA1, PML, POLD3, POPDC1, PPARGC1A, PPIH, PRELID1, PRKCZ, PRMT5, PTPN5, PXN, RAB3B, RAB5A, RACK1, RAD51, RAG1, RBPJ, RCC1, RER1, RHO, RHOH, RPL5, RTN2, RUNX1, SCARB1, SCFD1, SF3A1, SH3GLB1, SHISA7, SHMT2, SIRT1, SIRT4, SLC9A1, SMO, SNX8, SON, SPI1, SPON2, SPOP, SPRY2, SRC, STRAP, SYNJ1, TBX1, TBX2, TERF2, TFR2, TNFRSF21, TNS1, TSG101, TTC21A, WASL, WDR76, YAP1, ZC3H8, ZDHHC22, ZFPM1

Column: NIHMS1554664-supplement-Sup_DataSet_4.xlsx-GO_ASD_AB-Unnamed_29
Genes (148): AACS, ACR, ACTR3C, ACVR2B, AFDN, ALCAM, ANKRD13C, ANXA2, APOC3, ARFGEF1, ARG2, ARRB2, AURKA, BBS4, BCL10, BCL3, BMP2, BMPR2, C9orf72, CACNG6, CBY1, CCL21, CD209, CDK5, CECR2, CEP43, CETP, CNOT1, CSNK2A1, DEFB126, DHX38, DLK2, DLL4, DMRT1, DNAJC6, DNM2, DSTN, DUSP16, EEF1A2, EFNA1, EIF4EBP1, ENOSF1, ENTPD2, ERLIN2, ESS2, EZH1, FCN2, FEN1, FGFR2, FZD5, FZD9, GALK1, GDPD3, GRHL2, GUCA1A, HCN3, HES5, HK3, IFT140, IFT56, IL17RA, IL1B, IL21, IL23A, KBTBD4, KCNK6, KDM3A, KIF1B, KLC1, KRAS, LYN, MAP2, MAPK1, METAP1, MTMR2, N4BP2, NFATC4, NFKB2, NOS1, NOX3, NRP1, NRXN2, OSM, P4HA2, PARD3, PAWR, PDE5A, PIAS2, PIGR, PIK3CD, PLA2G4B, PLA2G6, PNKP, POFUT1, POU3F2, PPP2CB, PRKAA2, PRNP, PTK7, RAB6A, RAC2, RAE1, RAPGEF4, RBM24, RIF1, RORA, RPL5, RPS6KB1, RSAD2, SALL1, SART1, SCP2D1, SDHAF3, SEC22C, SERPINE1, SIRT1, SIRT4, SLAMF6, SLC4A7, SNAI1, SNX29, SON, SPN, SPR, SSH1, STAM, SUN2, SUPT6H, SYNGR1, TAOK2, TCIRG1, TMEM100, TRA2A, TSC22D4, TTLL10, TWIST1, U2AF1, UBR1, UNC13D, USP8, VIL1, VPS11, WNT4, YKT6, ZBTB7B, ZDHHC20, ZFPM2, ZPR1

Column: NIHMS1554664-supplement-Sup_DataSet_4.xlsx-GO_ASD_AB-Unnamed_30
Genes (145): ACADVL, ACTN2, ACVR1, ADAM10, ADNP, AKAP8, APLF, APOBEC1, ARCN1, ARRB2, ATP5F1B, ATP8A2, ATP9A, BAIAP2L2, BEST2, BMAL1, BMP2, C5, CAP1, CDH8, CDKN1A, CKS2, CLDN1, CNGA3, CST11, CTTN, CYLD, DAB2IP, DHPS, DHX30, DNM2, DYSF, ECHDC1, EGFL7, EGR2, EIF4EBP2, EIF4G2, EPHB2, F7, FOXC2, FSCN3, GBF1, GPSM2, HCAR2, HCN2, HDAC10, HNF4A, HNRNPK, HTR2A, ICE1, IFI16, IFNA10, IFT122, IFT70B, IHH, IL12RB1, INPP4B, ISCA1, ITK, ITPKB, JAK2, JMJD6, KIF9, KRT10, LPCAT2, LRSAM1, LZTS3, MAML1, MAP3K4, MAP6D1, MCEE, MDK, MEN1, MFN2, MIB1, MILR1, MMP24, MTOR, NAV3, NEFH, NEO1, NFKBID, NKX6-2, NLRP12, NLRP3, NR3C2, NRP1, NSD2, NUDT21, NUP93, OPA1, OPRK1, PALD1, PBX1, PCBD2, PCSK9, PDCD6IP, PDE5A, PDE6G, PER1, PGAM2, PKD2, PLEKHA5, PMM1, POLD3, POLR2D, POMC, PPP1R13L, PRDM15, PRPF40A, PSEN1, PTPN12, PTPN6, RAB21, RAC1, RBL1, RBPJ, RCAN2, REXO1, RIMKLB, RNF180, RORA, RTN4R, SH3BP1, SHISA6, SLC1A2, SMARCA4, SMPD3, SNU13, SOX10, SRF, STAC3, STRC, SUSD2, TAB1, TBC1D22A, TMED10, TMED3, TRPC3, TRPV4, VIL1, WASF1, XBP1, ZC3H12A, ZDHHC21

Column: NIHMS1554664-supplement-Sup_DataSet_4.xlsx-GO_ASD_AB-Unnamed_31
Genes (141): ABCG1, ACVR1, ACVR1B, ACVR1C, AKAP9, AMBRA1, ANXA1, ANXA2, ASF1A, ATG5, ATP6V1F, ATP8B2, AXIN1, BIK, BRD1, BRMS1L, CA1, CASC3, CD28, CHRNA3, CHRNA4, CNBD2, CNIH1, CTPS1, CTSZ, CYP27B1, DDX1, DPYSL2, DRD3, DTX1, DYNLL1, EEF1E1, EGF, ERBB4, ETFBKMT, F2, FADD, FAT1, FEZ1, FGF12, FLT1, FNTA, FXYD5, GAPDH, GDI2, GNB1, GNPNAT1, GOSR2, GRK1, HK1, HOXD10, HSD3B2, IFT27, IFT70A, IL12RB1, IL7R, ISCU, ITGA10, IVD, KCNQ1, KMT5B, LHFPL2, LSM11, MAP1A, MAPK1, MAPK14, MEF2C, MERTK, MINPP1, MRPS27, MTMR3, MUS81, NCAM2, NEURL1, NFKBID, NKX2-1, NOX4, NRCAM, NUDT21, PCDH12, PDCD1, PDGFB, PFN2, PGM2L1, PHAX, PHLPP1, PIAS2, PLA2G15, PLGRKT, PNPT1, PREX2, PRKDC, PRMT7, PRNP, PROC, PTPN13, RAB27A, RELN, REST, RHOA, RNF112, RNF6, RNGTT, ROBO1, ROMO1, RSPO3, SCN2A, SCP2, SDHA, SEMA5A, SLAMF6, SLC39A10, SLC66A1, SMAD4, SMOX, SNRPD1, SNX6, SPO11, STIMATE, STX1A, TBC1D10C, TCIM, TENM4, TFRC, TGFB1, TMOD2, TRIM21, TRIOBP, TSPO, UCN, VAV1, VPS39, WDR35, XBP1, XCL1, XRCC6, YJU2, ZC3H12A, ZDHHC20, ZDHHC23, ZMAT5
